Paper: PMC12016380
Source: Rummagene, which extracts columns of genes from supplementary tables. Genes are given as human symbols even where the study used another organism, and not in the table's order.

Column: 13195_2025_1733_MOESM2_ESM.xlsx-S5-Unnamed_6
Genes (6): ABTB3, CLPTM1, HLA-DPA1, HLA-DPB1, RUFY1, TUBGCP5

Column: 13195_2025_1733_MOESM2_ESM.xlsx-S6-Unnamed_6
Genes (22): ABCA6, ADAMTS1, AIM2, ARK2C, BACH2, CD22, CD247, CD72, CD79A, CDCA7L, COL19A1, CR2, FCRL1, IL2RB, KLRF1, LARGE1, LIX1, NCAM1, PTPRK, SCN3A, SH2D1B, TSPAN13
